Paper: PMC3904537
Source: Rummagene, which extracts columns of genes from supplementary tables. Genes are given as human symbols even where the study used another organism, and not in the table's order.

Column: v1.xml-Table_1-Symbol
Genes (17): AGER AQP4 BDNF GPX1 GRIN2B GRIN3A GRIN3B KALRN NOS2 NRG1 RELN SOD2 TLR4 TRPM7 TTR VIP VIPR2
